Gene lists read by software from the paper's tables and supplementary files (Rummagene). Names were converted to human gene symbols, whatever the organism studied; row order is not kept.

Genes (6): DCC F2 F3 HYCC1 LTA NAAA
Column: 13023_2025_Article_3658.nxml-Table_1-From

Paper: PMC11921552
